Paper: PMC5729441
Gene lists read by software from the paper's tables and supplementary files (Rummagene). Names were converted to human gene symbols, whatever the organism studied; row order is not kept.

Column: bjc2017344x2.xlsx-Table_S5-Unnamed_1
Caption: Click here for additional data file
Genes (467): REEP6 TAGLN2 ORM2 EHD3 SET AMDHD1 DCXR CHCHD2 HAAO FHL3 GK SULT1B1 DUT ALB MVP MFAP4 NAPRT ALDH8A1 FAH STK39 BHMT2 PHKB ERP44 SUOX LHPP NIT2 CYB5A S100A11 POFUT1 RGN COL18A1 MSN SLC27A5 APOA4 ANXA2 ECHDC1 CBS PDIA3 ESD ALDOA THBS1 MSRA PHKG2 CAPG FTL ASGR1 MT1E ACOX1 ACMSD ARG1 CBFA2T3 SHMT1 CLEC3B CFL1 HDDC3 TP53I3 GYS2 GPD1 ERP29 H1-4 SEC14L2 CSTB TTC36 GBP2 SFN TUBAL3 FEN1 ORM1 CAT H6PD SQSTM1 FAHD2A ITIH1 CCS CALR ACY1 PRKCD PPP1R1A HSD17B13 ANP32B CFH APOE FMO5 DPYD PLVAP NFKB2 C3 GPX4 ACSL1 RCC2 RRBP1 DYNLL2 UAP1 TF G6PD FABP1 FTCD CYP2C8 PRDX4 RAB1A MRC1 TPD52L2 CNN3 GNMT PKM UPB1 ENAH PCK2 A1CF GSTA1 UCHL1 ABHD14B SDSL AOX1 PHYKPL ECI2 ASPA ADK XDH MGMT SCLY TTR SRM DDAH1 ASPDH COMT LYVE1 GOT1 TPMT HSPA9 ASPG CALU IGLL5 HSPA5 PHPT1 PCK1 SUMF2 COL4A2 SERPINA3 SOD2 RENBP HGD RBP1 MCAM CP PBLD SULT1E1 CHI3L1 MAT1A FKBP2 ACACB TAT SORBS2 AKR1D1 TKT GPT KNG1 PMM1 GSTA2 CCDC43 MCM4 STARD5 SEC14L4 DHRS4 NID1 GDI1 DPYS PSPH TUBB PLPBP ALDOB COASY MT1X SELENOO ENSA EPHX2 PNPO CRYZ HAGH ASL HDAC6 NIBAN1 ALAD MT1F DAO PYGL SULT1A2 PFKFB1 HPGD REXO2 C4A DLGAP4 CTH GAMT GNPNAT1 STARD10 RDH16 ACAT2 HAL TES PHKA2 CLU ERAP1 HEBP1 ACOT12 FUOM NQO2 LTBP2 GSTK1 BLVRB RIDA ZYX PRKAR2B ADH4 VBP1 RPL18 TMSB4X CYP2C9 PARP4 CD93 GBA3 HMGCS2 CYP1A2 MT1G PSAT1 PRKCSH BZW2 MAPRE1 SHPK GRB14 ADH1C TXNDC12 ALDH1L1 ALDH7A1 NPM1 RPS18 CDH13 AZGP1 UBE2D2 ADH1A RAN TXNRD1 PHYH UGP2 MCM6 TTPA GDA GLOD4 RDX SERPINA7 SELENBP1 MCM2 YWHAZ PEBP1 SEPSECS SPTBN2 CAVIN2 ADH6 THNSL2 ADH5 ALDH1A1 NAP1L1 DCK GALT BOLA2 SERPING1 STMN1 HYOU1 HMGB2 KYNU TXNL1 DCTPP1 AKR1B10 PCBD1 ASGR2 ACOX2 FMO3 HNMT AKR7A3 BLVRA IDH1 UBE2I LSP1 CLIC1 COL3A1 DNPEP GPX2 PFKP SERPINF1 HPD LAMC1 BCAT1 KHK LGALS3BP ACAA1 UROC1 MAP1B CCDC50 SERPINF2 TXNDC5 HSP90B1 FBP1 MT2A FGGY CFI POSTN HSPH1 GFRA1 SPARC A1BG MAP4 SCP2 SNCG HMGCL GANAB MCM3 F2 TPD52L1 FMNL1 NDRG2 MYDGF UGGT1 DBI GSTZ1 FBP2 BHMT TGM2 ISOC1 MVK ASS1 SPR UGT2B7 PALM3 ALDH2 TTC38 MPST ENO3 PRKAG1 YWHAH APOA2 SUMO2 MOB1B TMT1B BDH2 ACSS2 MCM5 PGM2L1 PCNA LAMB1 RBP5 PAH WARS1 ERO1A AGT GSN LAP3 BBOX1 GNPDA1 ADI1 SERPINA1 TUBA1C ADH1B DDT C2 SUB1 ACO1 PHYHD1 PPIB CAP2 AGL ACSL4 SULT1A1 PCTP PDIA4 PGP CACYBP LGALS3 B2M MANF RBKS STEAP3 MTHFD1 EFEMP1 AHCY AKR1C4 RBM8A QDPR RCN1 ITIH4 CMBL GBE1 EML1 CNPY2 PGM1 HPX CA2 OTUD6B C5 PRKAA1 IQGAP2 SULT1C2 GC P4HB AGXT BKGD LBP TPM3 AFM EHHADH NNMT SDCBP CFL2 ARL2 KIF1C ITIH2 PCYT2 THBS2 BROX CST3 CPS1 ZPR1 PYCARD SAT2 CDKN2C EXOC3L4 AKR1A1 HAO1 ENOPH1 CSNK2A1 MYH9 PIPOX FKBP1A PDIA6 SLC27A2 NME1 SORD RRM1 NID2 CFB HMGB3 GNE HSD17B6 MESD TKFC BAAT C1S COBLL1 SDS RIMOC1 GCH1 GRHPR FTH1 RBP4 SOD1 AMBP TBCE PHGDH CRYL1 TIMP1 C4B AHSG FN1 GCKR FABP5 ALDH9A1 GSTO1 MTHFS
